Source: Rummagene, which extracts columns of genes from supplementary tables. Genes are given as human symbols even where the study used another organism, and not in the table's order.

Genes (6): ALK CPA6 DLGAP2 FLI1 HTR1D NPIPB2
Column: GEPI-49-0-s001.pdf-0-Gene

Genes (19): DCC EYA1 FAR2 FLI1 GCLC GRM5 HTR1D MEGF11 MMP27 NPIPB2 NRXN3 NXN PARVA PCSK4 PTPRN2 RGS6 SMO TYR ZNF28
Column: GEPI-49-0-s001.pdf-1-Gene

Paper: PMC12130677
